Source: Rummagene, which extracts columns of genes from supplementary tables. Genes are given as human symbols even where the study used another organism, and not in the table's order.

Genes (1614): A2ML1, AADAC, AANAT, AARD, ABCA10, ABCA13, ABCA5, ABCC12, ABCC8, ABO, ACAN, ACE2, ACER2, ACKR3, ACMSD, ACOD1, ACOXL, ACP7, ACSM3, ACSS1, ACTA2, ACTG2, ADAM12, ADAM19, ADAMDEC1, ADAMTS12, ADAMTS14, ADAMTS16, ADAMTS2, ADAMTS4, ADAMTS5, ADAMTSL1, ADCY10, ADCY2, ADGRA2, ADGRB3, ADGRE2, ADGRF4, ADGRG3, ADGRV1, ADH6, ADH7, ADHFE1, ADM, ADRA1A, ADRA2A, ADRB1, AEBP1, AFF3, AGBL4, AGER, AGR2, AGR3, AHNAK2, AICDA, AIM2, AKAP12, AKR1C1, AKR1C3, AKR1C4, AKR7A3, AKR7L, ALB, ALDH1A1, ALDH3A1, ALK, ALKAL1, ALOX12B, ALOX15B, ALPK2, AMBP, AMN, AMY2B, AMZ1, ANG, ANGPT2, ANGPTL2, ANGPTL4, ANGPTL7, ANK3, ANKDD1B, ANKFN1, ANKHD1-EIF4EBP3, ANKRD33B, ANKRD36B, ANKS4B, ANO3, ANTXR1, ANXA10, ANXA13, ANXA8, ANXA8L1, AOAH, AOC1, AP3B2, APCDD1L, APELA, APLNR, APOA1, APOBEC1, APOBEC2, APOBEC4, APOH, APOM, AQP2, AQP4, AQP5, AQP9, ARG1, ARHGAP8, ARHGEF38, ARL13A, ARSI, ARSL, ARX, ASB4, ASGR2, ASPG, ASPN, ASTN1, ATOH7, ATP13A4, ATP13A5, ATP2B2, ATP7B, ATP8A1, ATP8B3, ATRNL1, AXL, AZGP1, AZU1, B3GALT2, B3GALT5, BAAT, BAIAP2L2, BBOX1, BCAS1, BCL11A, BCL2A1, BCL2L14, BCO1, BEND6, BEST4, BEX1, BGN, BHLHE22, BHMT, BICC1, BLK, BMAL2, BMP1, BNC1, BNC2, BNIP5, BNIPL, BOC, BPIFB2, BPIFB4, BRINP1, BTNL8, C11orf16, C11orf65, C12orf56, C16orf89, C1QA, C1QB, C1QC, C1QL1, C1QL2, C1QL3, C1QTNF1, C1QTNF4, C1QTNF6, C1R, C1S, C1orf116, C1orf210, C20orf204, C2orf72, C2orf81, C3AR1, C3orf49, C4BPA, C4BPB, C6orf163, C8A, C8orf34, C8orf88, C9orf152, CA10, CA13, CA2, CA4, CA8, CABIN1, CACNA1D, CACNA1G, CACNA2D2, CACNB4, CACNG8, CADM3, CADPS, CAGE1, CALB1, CALB2, CALCB, CALD1, CALHM5, CALHM6, CAPN3, CAPN6, CAPN8, CAPN9, CAPNS2, CASP5, CASR, CAVIN1, CBLN1, CBLN4, CBR1, CBY2, CC2D2B, CCBE1, CCDC198, CCDC60, CCDC7, CCDC71L, CCDC80, CCIN, CCK, CCL11, CCL13, CCL19, CCL2, CCL20, CCL21, CCL22, CCL24, CCL26, CCL3, CCL4, CCL4L1, CCL5, CCL7, CCL8, CCN4, CCN5, CCNA1, CCR5, CCR7, CCR8, CCSER1, CD109, CD14, CD163, CD164L2, CD177, CD180, CD19, CD200, CD207, CD209, CD247, CD248, CD27, CD274, CD300E, CD300LG, CD53, CD7, CD70, CD72, CD79A, CD79B, CD86, CD8A, CDA, CDC20B, CDCA7, CDH11, CDH13, CDH15, CDH19, CDH2, CDH20, CDH4, CDHR2, CDHR3, CDHR5, CDKL2, CDRT4, CDX1, CDX2, CEACAM7, CEACAM8, CEBPA, CECR2, CEL, CELF3, CEMIP, CERCAM, CERS4, CES3, CES4A, CFAP100, CFAP107, CFAP144, CFAP206, CFAP221, CFAP276, CFAP299, CFAP46, CFAP70, CFAP95, CGA, CHAD, CHGA, CHIA, CHN1, CHN2, CHRM1, CHRNA5, CHRNB2, CHST1, CHST11, CHST4, CHST9, CIDEC, CILP, CILP2, CIMAP3, CIMIP6, CIROZ, CIT, CLC, CLCA2, CLDN18, CLDN2, CLDN20, CLDN6, CLDN8, CLEC11A, CLEC17A, CLEC4D, CLEC4E, CLEC5A, CLEC6A, CLMB, CLMP, CLPSL2, CLRN3, CLSTN2, CLTRN, CLU, CMKLR1, CMKLR2, CNGA3, CNGB3, CNN1, CNNM1, CNTN1, CNTN6, COL10A1, COL11A1, COL12A1, COL15A1, COL16A1, COL1A1, COL1A2, COL22A1, COL2A1, COL3A1, COL4A1, COL4A3, COL5A1, COL5A2, COL5A3, COL6A1, COL6A2, COL6A3, COL7A1, COL8A1, COL8A2, COL9A1, COLEC10, COLEC11, COLGALT2, COMP, CORIN, COX20, COXFA4L3, CPA4, CPAMD8, CPB1, CPB2, CPNE5, CPPED1, CPXM1, CPXM2, CPZ, CREB3L1, CREG2, CRHR2, CRISP2, CRISPLD2, CRYM, CSDC2, CSF1R, CSF2, CSF2RB, CSGALNACT1, CSMD2, CST5, CST7, CTHRC1, CTLA4, CTNND2, CTSH, CTSK, CTSL, CTXND1, CUX2, CXCL10, CXCL11, CXCL12, CXCL13, CXCL17, CXCL8, CXCL9, CXCR3, CXCR5, CXXC4, CYB5A, CYBB, CYP24A1, CYP26A1, CYP26B1, CYP2A6, CYP2B6, CYP2C18, CYP2C19, CYP2C9, CYP2W1, CYP3A5, CYP4B1, CYP4F22, CYP4X1, CYP4Z1, CYS1, CYTH4, DACT1, DACT2, DAPK2, DAPL1, DCBLD2, DCDC1, DCDC2, DCDC2B, DCN, DDC, DEPDC7, DERL3, DGCR6, DHRS2, DIO1, DIO2, DIO3, DIRAS2, DKK1, DLEC1, DLGAP1, DLK1, DLX3, DNAH12, DNAH6, DNAH7, DNAJB7, DNAJC12, DNER, DOK4, DPP10, DPT, DPYSL4, DQX1, DRAXIN, DRD5, DSC3, DSE, DUOX1, DUOX2, DUOXA1, DUOXA2, DUSP5, DYNLRB2, EBI3, ECEL1, EDN2, EGFL6, ELANE, ELAPOR1, ELF5, ELFN1, ELOVL3, EMILIN1, EMP3, ENAM, ENO3, ENOX1, ENTHD1, ENTREP1, ENTREP2, EOMES, EPCIP, EPHB2, EPHX1, EPS8L3, EPYC, ERBB4, ERICH2, ERICH5, ERLN, ERN2, ERVFRD-1, ERVW-1, ESYT3, F11, F13A1, F2, FAM135B, FAM149A, FAM163A, FAM163B, FAM177B, FAM180A, FAM184A, FAM186A, FAM20C, FAM3B, FAM3D, FAM43B, FAM47E, FAM81B, FAP, FASLG, FBLN1, FBLN2, FBN1, FBN2, FCAR, FCGR1A, FCGR2B, FCGR3A, FCRL3, FCRL4, FCRL5, FCRLA, FCRLB, FDCSP, FER1L6, FEZF1, FGB, FGF7, FGFR1, FGFR2, FGFR3, FGL1, FHOD3, FIBIN, FLNC, FLRT2, FMN1, FMNL1, FMO1, FMO5, FN1, FNDC1, FNDC5, FOLR1, FOSL1, FOXA2, FOXA3, FOXH1, FOXP3, FPGT-TNNI3K, FPR1, FPR2, FPR3, FREM2, FRMD6, FRMPD2, FSCN1, FSTL1, FSTL3, FUT6, FUT7, FXYD3, FXYD4, FYB2, FZD10, G0S2, GABRP, GABRR1, GADD45G, GAL3ST1, GAL3ST4, GALNT15, GALNTL6, GAP43, GAS1, GAS2L2, GAS7, GBP1, GBP4, GBP5, GCGR, GCNT4, GCNT7, GDF6, GDNF, GDPD2, GFPT2, GFRA3, GGT6, GGTLC1, GGTLC2, GJA1, GJA5, GJB1, GJB2, GJB6, GJC3, GJD3, GKN2, GLB1L3, GLCCI1, GLIPR1, GLIS1, GLOD5, GLP1R, GLS2, GLT8D2, GLTPD2, GNLY, GNMT, GNRH2, GNRHR, GOLGA6L9, GPA33, GPC3, GPC6, GPD1L, GPM6A, GPR15, GPR160, GPR176, GPR78, GPR84, GPR88, GPT, GPX2, GPX8, GRAMD2A, GRB14, GREB1, GREM1, GRIA1, GRIA4, GRIK1, GRIK5, GRIN2A, GRIP2, GRM4, GRM7, GSTA1, GSTA2, GSTA3, GUCY2C, GZMA, GZMB, GZMH, GZMK, H1-3, H1-4, H1-5, HAPLN1, HAPLN3, HAS1, HAS2, HAS3, HAVCR2, HCN1, HEPACAM2, HEPH, HERC3, HES2, HHATL, HHIP, HHIPL1, HHLA2, HIC1, HLF, HMGA2, HMGCS2, HNF1A, HNF1B, HNF4A, HNF4G, HOATZ, HOPX, HOXA11, HOXA13, HOXB9, HOXC10, HOXD1, HOXD10, HPGD, HS3ST3A1, HS3ST6, HSD11B1, HSD17B13, HSD17B2, HSD17B6, HSPB9, HTR2A, HTR2B, HTR6, HTR7, HTRA1, HTRA3, IBSP, ICAM3, ID4, IDO1, IFNG, IGDCC4, IGF1, IGFALS, IGFBP1, IGFBP2, IGFBP3, IGFL2, IGLL1, IGLL5, IGLON5, IGSF21, IHH, IL10RA, IL11, IL12RB1, IL15RA, IL17RE, IL1A, IL1B, IL1R2, IL1RAPL2, IL20RB, IL21, IL21R, IL23A, IL27, IL2RA, IL2RB, IL37, IL4I1, IL6, IL7R, ILDR2, IMPG1, INHA, INHBA, INSL4, INSM1, INSRR, INSYN1, IRF4, IRX1, IRX2, IRX3, IRX5, IRX6, ISLR, ISM1, ISM2, ITGA11, ITGA5, ITGB3, ITGB7, ITGBL1, ITIH2, ITIH6, ITLN1, ITLN2, ITPRID1, ITPRIP, IYD, IZUMO2, JAM3, JPH1, JPH2, KANK4, KCNA4, KCNC1, KCND2, KCNF1, KCNG3, KCNH6, KCNIP4, KCNJ10, KCNJ12, KCNK13, KCNRG, KCP, KERA, KIAA0408, KIAA1755, KIF12, KIF1A, KIF3C, KIR2DL4, KIR2DS4, KIR3DL2, KLB, KLF15, KLF17, KLHDC7B, KLHL4, KLK11, KLK14, KLK4, KLK5, KLK6, KLK7, KLRC1, KLRC2, KLRD1, KLRG2, KRT13, KRT14, KRT16, KRT17, KRT20, KRT23, KRT27, KRT3, KRT4, KRT6A, KRT6B, KRT6C, KRT81, KRT83, KRTAP5-10, KYNU, L1CAM, LAG3, LAMA4, LAMB1, LAMC2, LANCL3, LAPTM5, LAX1, LBP, LCN12, LCN2, LCT, LDHD, LEP, LGALS1, LGALS12, LGALS4, LGALS7B, LGALS9C, LGI3, LGR5, LHCGR, LHFPL3, LHX1, LHX9, LILRA5, LILRB1, LILRB2, LILRB4, LILRB5, LIPK, LMO1, LOC102723407, LOC102724197, LOX, LOXL1, LOXL2, LPAR4, LRAT, LRFN2, LRP2BP, LRRC15, LRRC17, LRRC19, LRRC25, LRRC31, LRRC36, LRRC52, LRRC9, LRRK2, LRRN3, LRRN4CL, LRRTM1, LTA, LUM, LUZP2, LYPD3, LYVE1, LZTS1, MACROD2, MAFB, MAG, MAGEC2, MAGEE2, MAGEL2, MAK, MALRD1, MAP3K15, MAPK10, MATR3, MCAM, MCF2, MCHR1, MEDAG, MEFV, MEGF11, MEI1, MEIOB, MEIS3, MELTF, MFAP2, MFAP5, MFSD2A, MFSD6L, MGAT5B, MIOX, MLANA, MLPH, MMEL1, MMP11, MMP12, MMP14, MMP19, MMP2, MMP28, MMP3, MMP8, MMP9, MNX1, MOGAT2, MOXD1, MPO, MRAP2, MRGPRF, MRO, MROH2A, MROH9, MRTFB, MS4A15, MS4A8, MSC, MSMB, MSRB3, MT1A, MT1H, MT1M, MT1X, MT2A, MTTP, MUC13, MUC3A, MUC5AC, MUCL3, MXRA5, MYBPC1, MYBPHL, MYEOV, MYH16, MYLK, MYO16, MYO1A, MYOCD, MYOZ1, MYRF, MYRFL, MZB1, NAPSA, NAV3, NBEAL1, NBL1, NCCRP1, NCF1, NCR1, NCR3, NDP, NDUFV2, NEB, NEFL, NEK5, NELL1, NETO1, NEXMIF, NEXN, NFIA, NID2, NIPAL4, NKAIN2, NKAIN4, NKD1, NKD2, NKG7, NKX1-2, NKX2-1, NKX3-2, NLGN4X, NLRP3, NLRP7, NME9, NMU, NOS1, NOS2, NOTO, NOTUM, NOVA1, NOX4, NPC1L1, NR0B2, NR1I2, NR2E3, NRAP, NRG3, NRXN1, NT5DC4, NTMT2, NTRK2, NTSR1, NUAK1, NUDT11, NUGGC, NUP210L, NWD1, NXPE4, NXPH1, ODAM, ODAPH, ODC1, OIT3, OLFM4, OLFML1, OLFML2B, OMD, OMG, ONECUT2, OPRK1, OR10AD1, OR2I1, OR51E1, ORM1, ORM2, OTULINL, OVCH2, OVGP1, P2RX5, P2RY8, P3H2, P4HA3, PAH, PALM3, PARM1, PAX7, PBLD, PCDH7, PCDH8, PCDH9, PCDHA9, PCDHB1, PCDHGA12, PCDHGA8, PCK1, PCOLCE, PCP2, PCSK2, PDCD1, PDCD1LG2, PDE11A, PDE1C, PDE4C, PDGFRA, PDGFRB, PDLIM3, PDLIM4, PDLIM7, PDPN, PDZK1, PDZRN4, PEBP4, PEX5L, PFKP, PGBD5, PGBDF, PGC, PGCKA1, PHYHD1, PHYHIP, PI15, PIGR, PIK3C2G, PIM2, PIP, PIP5KL1, PIWIL1, PIWIL2, PKD2L2, PKHD1, PLA2G10, PLA2G12B, PLA2G1B, PLA2G2D, PLA2G4F, PLA2G5, PLAC8, PLAU, PLAUR, PLEK, PLIN5, PLLP, PLOD2, PLPP4, PLXNA4, PMEPA1, PNMA5, PNOC, POF1B, POGLUT2, POPDC3, POSTN, POU2AF1, POU2AF2, POU2AF3, POU2F2, POU2F3, POU5F1B, POU6F2, PP2D1, PPBP, PPM1E, PPP1R18, PPP1R1A, PPP1R1B, PPP1R42, PRB3, PRDM1, PRDM8, PRH1, PRH2, PRICKLE4, PRND, PROC, PRODH, PROM1, PRR15, PRR15L, PRR16, PRR5-ARHGAP8, PRRX1, PRTG, PRTN3, PSAPL1, PSCA, PTAFR, PTGFR, PTGIS, PTGR2, PTGS1, PTPN13, PTPN20, PTPN7, PTPRN, PTPRN2, PTPRQ, PTX3, PVALB, PXDN, PZP, RAB31, RAB3IL1, RAET1E, RAET1G, RAP1GAP, RARRES1, RARRES2, RASGEF1C, RASGRF1, RASGRF2, RBP2, RDH12, REG4, REPS2, RETN, RFX8, RGS2, RGS4, RGS6, RHCG, RHOF, RHOV, RHOXF1, RIC3, RIIAD1, RIMBP2, RIMS1, RIMS2, RIPPLY3, RNASE1, RNASE2, RNASE4, RNF148, RNF212B, RNF222, ROBO2, ROPN1B, ROR2, RORB, RPH3A, RRH, RS1, RSPO3, RTN4RL1, RTP5, RUNDC3A, RXRG, S100A12, S100A2, S100A7, S100A8, S100A9, SAA1, SAA2, SACK1A, SARNP, SBK3, SBSN, SCARF2, SCG3, SCGB2A1, SCGB3A1, SCGB3A2, SCN1A, SCN5A, SCNN1B, SCT, SCTR, SCUBE2, SEC14L3, SEC14L6, SELE, SELENBP1, SEMA3A, SEMA3C, SEMA6B, SEMA7A, SERPINA10, SERPINA3, SERPINA6, SERPINA9, SERPINB3, SERPINB4, SERPINE1, SERPINE2, SERPINF2, SERPING1, SERPINI2, SEZ6, SFRP1, SFRP2, SFRP4, SFTA2, SFTPA1, SFTPA2, SFTPB, SFTPC, SFTPD, SGCD, SGK2, SH2D1A, SH2D2A, SH2D5, SH2D6, SH3BGRL2, SH3GL2, SH3TC2, SHANK1, SHD, SHH, SHISA2, SHISA3, SHOX2, SIGLEC10, SIGLEC12, SIGLEC14, SIRPA, SIRPG, SIT1, SLAMF6, SLAMF7, SLAMF8, SLAMF9, SLC10A5, SLC12A3, SLC13A2, SLC13A5, SLC14A1, SLC14A2, SLC16A11, SLC16A12, SLC16A2, SLC16A3, SLC19A3, SLC1A7, SLC22A31, SLC24A2, SLC25A32, SLC26A4, SLC26A5, SLC26A8, SLC26A9, SLC28A2, SLC2A1, SLC2A3, SLC2A5, SLC30A3, SLC30A8, SLC38A3, SLC38A4, SLC39A5, SLC44A4, SLC45A1, SLC4A4, SLC4A5, SLC52A1, SLC5A2, SLC5A7, SLC5A9, SLC6A13, SLC6A17, SLC6A20, SLC6A3, SLC6A4, SLC7A4, SLC7A9, SLC9A2, SLC9A4, SLC9C1, SLC9C2, SLCO4A1, SLCO4C1, SLFNL1, SLITRK4, SLN, SLPI, SMAD9, SMCO2, SMIM1, SMIM22, SMIM24, SMIM3, SMIM5, SMOC2, SMOX, SNAI1, SNAI2, SNTN, SNX25, SNX30, SOD2, SORBS2, SORCS1, SOSTDC1, SOWAHA, SOX11, SOX2, SOX6, SP140, SP6, SPARC, SPATA1, SPATA6L, SPATC1, SPDYA, SPDYE1, SPDYE5, SPHK1, SPINK1, SPINK13, SPINK2, SPINK4, SPINK5, SPMIP3, SPMIP8, SPOCD1, SPOCK1, SPON1, SPP1, SPRED3, SPSB4, SPX, SRGN, SRPX, SSC5D, SSTR1, SSTR3, ST3GAL3, ST6GALNAC1, ST8SIA2, STAB1, STAB2, STAC2, STARD10, STC1, STC2, STEAP1, STEAP1B, STPG2, STRIP2, STX19, STXBP5L, SUCNR1, SULF1, SULF2, SULT1C2, SUMO4, SUN3, SUSD2, SYBU, SYCP3, SYDE1, SYDE2, SYNDIG1, SYNDIG1L, SYT15, SYT2, SYT5, SYTL5, TAF7L, TAGLN, TAGLN3, TAS2R19, TAS2R31, TAS2R4, TBX21, TCF24, TCL1A, TCP10L, TCP11, TDO2, TDRD1, TEKT2, TEKT4, TEKT5, TENM1, TENM3, TEX11, TEX15, TEX29, TFF1, TFF2, TFF3, TGFB1I1, TGFB3, TGFBI, TGM2, TGM4, TH, THBS1, THBS2, THY1, TIFAB, TIGIT, TIMP2, TIMP3, TIPE3, TJP2, TKTL1, TLCD4, TLR8, TM4SF4, TM4SF5, TMC2, TMED6, TMEM119, TMEM125, TMEM132D, TMEM158, TMEM163, TMEM178A, TMEM200A, TMEM213, TMEM229A, TMEM45A, TMEM63C, TMEM74, TMEM82, TMIGD2, TMPRSS11D, TMPRSS2, TNC, TNF, TNFAIP3, TNFAIP6, TNFRSF13B, TNFRSF17, TNFRSF8, TNFRSF9, TNFSF4, TNNC1, TNS4, TOB1, TOX, TOX2, TOX3, TP63, TPBGL, TREH, TRIM63, TRIM67, TRIM71, TRIM72, TRPA1, TRPM8, TRPV6, TSHZ3, TSPAN7, TSPAN8, TSPEAR, TSTD1, TTC24, TTC6, TTLL6, TTLL9, TTN, TTR, TUBB3, TUBB6, TVP23C, TWIST1, TWIST2, UCN2, UCN3, UGT2B15, UGT2B4, UGT2B7, UNC13C, UNC5A, UNC5B, UNC5D, UNC80, UPK1B, UPK3A, UPP2, USH1C, VAT1L, VCAM1, VCAN, VEGFC, VEPH1, VGF, VGLL3, VIL1, VILL, VIPR1, VNN1, VPREB3, VSIG1, VSIG2, VWA3A, WDR49, WDR93, WFDC12, WFIKKN2, WIF1, WIPF1, WNT2, WT1, XIRP1, XPNPEP2, XYLT1, ZBBX, ZBP1, ZC3H11A, ZCCHC12, ZDHHC11B, ZIC5, ZMAT4, ZMYND12, ZNF254, ZNF365, ZNF385B, ZNF410, ZNF469, ZNF486, ZNF488, ZNF559-ZNF177, ZNF564, ZNF682, ZNF683, ZNF750, ZNF80, ZNF804A, ZNF816-ZNF321P, ZNF90, ZPLD1, ZSCAN4
Column: 12672_2026_5342_MOESM1_ESM.xlsx-Sheet1-Unnamed_0

Paper: PMC13457537
